Paper: PMC12839359
Gene lists read by software from the paper's tables and supplementary files (Rummagene). Names were converted to human gene symbols, whatever the organism studied; row order is not kept.

Column: biomedicines-14-00147.nxml-Table_3-Gene_Name
Genes (25): TRAF6 HDAC6 NOTCH1 TGFB2 BCL2 SGK1 CASP3 GSK3B SRC CDH1 SNCA TUBB3 EP300 MAPK14 ADAM10 BACE1 CTNNB1 PIN1 PIK3R1 PPP1CA TGFB1 VDAC1 MAPK3 AKT1 SIRT1
